Source: Rummagene, which extracts columns of genes from supplementary tables. Genes are given as human symbols even where the study used another organism, and not in the table's order.

Genes (14): ANXA11 C19orf12 CCNF CHCHD10 CTSF CYP27A1 DAO ELP3 EPB41L1 EWSR1 GLE1 HNRNPA2B1 LMNB1 PARK7
Column: ENE-30-47-s001.docx-0-Panel_2_genes
Caption: possibly associated with ALS. The genes included in the panels are given in Table **S1**  TABLE S1 List of genes included in the panels  Click here for additional data file

Genes (13): NEK1 PLD3 PRPH SIGMAR1 SQSTM1 SS18L1 TAF15 TBK1 TIA1 TREM2 TUBA4A UNC13A VRK1
Column: ENE-30-47-s001.docx-0-Panel_2_genes_1
Caption: possibly associated with ALS. The genes included in the panels are given in Table **S1**  TABLE S1 List of genes included in the panels  Click here for additional data file

Paper: PMC10091712
